Paper: PMC3074598
Gene lists read by software from the paper's tables and supplementary files (Rummagene). Names were converted to human gene symbols, whatever the organism studied; row order is not kept.

Column: v1.xml-Table_1-Target
Genes (8): LGALS3BP, ICAM1, ANPEP, PECAM1, ACE, APP, SELE, SELP
